Paper: PMC7876167
Gene lists read by software from the paper's tables and supplementary files (Rummagene). Names were converted to human gene symbols, whatever the organism studied; row order is not kept.

Column: v1.xml-TABLE_II-Gene
Genes (8): ERBB2, GSDMA, GSDMB, IKZF3, ORMDL3, PGAP3, PSMD3, ZPBP2
